Paper: PMC8715147
Gene lists read by software from the paper's tables and supplementary files (Rummagene). Names were converted to human gene symbols, whatever the organism studied; row order is not kept.

Column: main.nxml--Gene
Caption: We considered single common variants (MAF ≥ 1%) and **2**  Lead rare-variant window at each locus associated with Alzheimer disease in the UK Biobank at FDR = 0.05 and FDR = 0.10(NEK2-LPGAT1)LINC00298, LINC00299NCK2SLMAPDHX15TREM2(MIR4289-PCNPP2)(SQOR-MTND5P40)CLASRP
Genes (5): DHX15, TREM2, SLMAP, NCK2, CLASRP

Column: main.nxml--Locus
Genes (5): NCK2, TREM2, APOE, SLMAP, DHX15
